Paper: PMC7992343 (part 1 of 2)
Gene lists read by software from the paper's tables and supplementary files (Rummagene). Names were converted to human gene symbols, whatever the organism studied; row order is not kept.

Column: 12864_2021_7478_MOESM4_ESM.xlsx-S4A_Integrated_Sex-Bias_LncRNAs-Unnamed_33
Caption: identify lncRNAs that are strong candidates for regulatory roles in the liver. We designated **4**  Additional file 4. Table S4
Genes (1796): A1BG AAK1 AAR2 ABCB10 ABCC10 ABCC4 ABCC6 ABCF2 ABHD17C ABHD3 ABL1 ACAT2 ACBD3 ACHE ACKR2 ACLY ACOD1 ACOT1 ACOT11 ACOT2 ACOT7 ACP6 ACSF2 ACSF3 ACSM5 ACTC1 ACTG1 ACTR2 ACTR3 ACTR6 ACTRT3 ACVR2B ACY3 ADAM10 ADAM17 ADAM19 ADAMTS4 ADAMTS5 ADAMTS7 ADAMTSL4 ADAP2 ADARB1 ADCK1 ADCK5 ADCY5 ADD1 ADGRA3 ADGRG1 ADH1A ADO ADPRH ADRA1B ADRB2 ADRB3 AFG3L2 AFM AFP AFTPH AGL AGPAT2 AGT AHCYL2 AJUBA AK2 AKIRIN2 ALAD ALB ALDH3A2 ALG10B ALG13 ALKBH5 ALS2 AMACR AMMECR1L AMN1 AMPD2 ANGPT4 ANKFY1 ANKHD1 ANKLE2 ANKRD10 ANKRD11 ANKRD13C ANKRD17 ANKRD26 ANKRD33B ANKRD42 ANKRD53 ANLN ANO6 ANP32A ANP32B ANPEP ANXA11 AP1AR AP2M1 AP3B1 AP3S2 APBB2 APBB3 APCS APEX2 APOC1 APOC3 APPBP2 AQP11 AQP7 ARF1 ARFGAP1 ARFGEF1 ARFGEF2 ARFIP1 ARHGAP10 ARHGAP17 ARHGAP35 ARHGEF12 ARHGEF17 ARHGEF5 ARHGEF7 ARID1A ARID2 ARID4A ARIH1 ARIH2 ARL5A ARRDC2 ASB17 ASB2 ASPSCR1 ASXL1 ATAD3A ATE1 ATF2 ATF6 ATG10 ATG4C ATG4D ATG5 ATN1 ATP11C ATP1B1 ATP1B4 ATP2A2 ATP2B1 ATP5F1B ATP5F1D ATP6V0A4 ATP6V0D1 ATP8B1 ATP9A ATPAF1 ATRIP ATXN1 ATXN2L ATXN3 ATXN7L1 ATXN7L3B AVL9 AVPR2 AZGP1 B3GALNT2 B3GNT8 B4GALT5 B4GAT1 BAG6 BAHCC1 BAIAP2 BASP1 BAZ1B BBC3 BCL2L1 BCL2L13 BCL3 BCL7A BCLAF1 BCR BEND3 BFAR BHLHE22 BICD2 BIRC6 BLCAP BLOC1S1 BLTP3B BMP2K BMPR1A BMPR2 BOD1 BOK BRD1 BRPF3 BRWD1 BST2 BTAF1 BTBD7 BTF3 BTG2 C1GALT1 C1GALT1C1 C1QL3 C2CD5 CAMK2G CAMK2N1 CAMLG CAMTA1 CAND1 CANX CAPRIN1 CAPZB CARD10 CARHSP1 CASP7 CASTOR2 CAT CAVIN1 CBLN1 CBS CBX8 CC2D1B CCDC107 CCDC138 CCDC141 CCDC15 CCDC6 CCDC71L CCDC85C CCDC88B CCDC91 CCDC97 CCN2 CCN6 CCND1 CCNL1 CCNT2 CCNYL1 CCSER2 CCT8 CD38 CD47 CD5 CDC14B CDC25B CDC42BPA CDC42BPB CDC42EP4 CDC42EP5 CDC50A CDC5L CDCA4 CDH2 CDH26 CDIPT CDK12 CDK13 CDK17 CDK6 CDKL3 CDKN1C CDKN2A CDKN2AIP CDT1 CDV3 CEBPB CECR2 CELF3 CENPB CENPC CEP135 CEP170B CEP68 CEP78 CEP83 CERS2 CFAP100 CFAP20 CFL2 CHAF1B CHD1 CHD1L CHD3 CHEK1 CHMP2A CHMP2B CHN2 CHRM1 CHRNB2 CHST13 CHSY3 CHUK CIAO2B CIDEB CIMAP1A CIMIP2B CIPC CIRBP CISD2 CKAP2L CLCF1 CLCN3 CLDN10 CLDN22 CLEC1A CLEC4F CLEC7A CLINT1 CLIP1 CLMN CLNS1A CLPP CLPTM1 CLPTM1L CLPX CLTC CMC1 CNIH1 CNKSR3 CNNM4 CNOT3 CNOT6 CNTRL COA4 COA6 COBLL1 COG1 COG3 COL12A1 COPB2 COQ10B COX10 COX20 COX5A COX6A1 CPB2 CPED1 CPNE8 CPNE9 CPVL CREB1 CREB3L2 CRIM1 CRLS1 CRYBA1 CS CSAD CSNK1D CSNK1G2 CTBP1 CTDP1 CTDSP1 CTDSP2 CTDSPL CTH CTNNA3 CTNNB1 CTSL CUL3 CWC25 CXCL12 CYB5R3 CYCS CYP27B1 CYP2U1 CYS1 CYTIP DAP3 DAXX DAZAP2 DCAF1 DCAF10 DCAF12 DCAF8 DCAKD DCSTAMP DCUN1D1 DDAH1 DDB2 DDI2 DDIT3 DDX1 DDX21 DDX3X DDX60 DEDD DEGS1 DEK DENND4C DENND5B DENND6B DEPDC1B DERL3 DGCR8 DGKE DHRS11 DHRS13 DHX15 DICER1 DIO3 DIS3L DIS3L2 DLAT DLL1 DMRT2 DMTF1 DNAH8 DNAJA2 DNAJA4 DNAJB1 DNAJB12 DNAJC11 DNAJC19 DNAJC3 DNAJC7 DNASE1 DNM1L DNTTIP1 DNTTIP2 DOCK9 DPP4 DPY19L1 DRC8 DSP DSTN DTNB DUSP1 DUSP16 DUSP23 DUSP4 DVL1 DYNC1H1 DYNC1LI1 E2F2 EAF2 ECH1 ECT2 ECT2L EDEM1 EDEM3 EEIG1 EFNA1 EGFR EGLN1 EGR1 EHD1 EIF1 EIF2AK2 EIF3A EIF3B EIF3D EIF3M EIF4E EIF4E2 EIF4G3 EIF5 EIF5A2 ELAC2 ELL2 ELOC ELOVL6 EMC2 EMC4 EMILIN1 ENDOV ENHO ENO1 ENPP4 ENSA ENTPD4 EP300 EPAS1 EPC1 EPC2 EPRS1 EPS15L1 ERBB3 ERBIN ERC1 ERCC3 ERCC6L2 ERLIN1 ERP27 ESRRA ESYT2 ETF1 ETFBKMT ETS2 EVA1A EXOC3L4 EXOC6 EXOSC4 F11 F11R FAAH FABP1 FABP5 FADS2 FAM120A FAM120C FAM193B FAM204A FAM20C FAM219B FAM53A FAM78B FANCF FARP1 FBXL17 FBXL18 FBXL20 FBXO11 FBXO22 FBXO30 FBXO47 FBXO48 FBXW11 FBXW4 FBXW7 FDXR FECH FEM1B FER FERMT2 FETUB FGA FGF11 FGG FGGY FGL1 FGR FHDC1 FHIP2A FHIT FIGNL1 FIP1L1 FITM1 FKBP1A FKBP2 FKBP3 FKBP4 FLAD1 FLCN FLI1 FMO3 FMO5 FMR1 FN1 FNBP1L FNDC3B FOXA2 FOXD2 FOXN2 FOXP4 FOXQ1 FSCN1 FST FUZ FXYD7 FYN FZR1 G0S2 G3BP1 GAB1 GAB2 GALC GALK1 GALNT10 GALT GAPDH GAPDHS GAR1 GARIN2 GATB GATD1 GCDH GCLC GDF15 GFAP GFOD2 GFRA1 GGACT GGNBP2 GIMAP5 GINS2 GKAP1 GLCCI1 GLG1 GLI3 GLIS2 GLO1 GLRX5 GLTPD2 GLYCTK GMCL1 GMEB1 GMNN GNA14 GNAI3 GNG12 GNMT GNS GOLPH3 GOLT1A GON4L GOPC GOSR2 GP1BA GPAA1 GPC4 GPC6 GPR107 GPR108 GPR150 GPR151 GPR155 GPR160 GPR173 GPR19 GPRC5C GPT2 GPX7 GRB10 GRB7 GRHPR GRIN2D GRN GRPEL1 GRSF1 GRTP1 GSPT1 GSS GSTT2 GTF2F1 GTF3C6 GYPA GYPC H1-10 H2AC7 H2BC13 H3-3A H3C8 H4C14 H4C8 HAAO HAPLN2 HAS3 HAX1 HBS1L HCCS HCFC1 HDAC10 HDAC7 HECA HECTD1 HECTD2 HERC4 HERPUD1 HES1 HES5 HGD HGFAC HHEX HIGD1A HINT3 HIPK2 HIPK3 HIVEP1 HJURP HJV HMGA1 HMGB3 HNF1B HNRNPR HOMER1 HOXA10 HP1BP3 HPDL HPS1 HS3ST3B1 HSBP1 HSD17B7 HSDL2 HSF2 HSF4 HSP90AB1 HSPA4 HSPA4L HSPA8 HSPA9 HSPH1 HUS1 HYOU1 IARS1 IBTK ICAM1 ICAM4 ID2 ID3 IDH3B IER5L IFIH1 IFITM5 IFRD1 IFRD2 IFT27 IFT88 IGF2BP3 IGFBP4 IHH IKZF1 IKZF4 IL17C IL17RC IL1A IL1R1 IL6R IL7 IMMT IMPA2 INCENP INF2 INHBB INKA1 INO80 INPPL1 INTS2 INTS5 IPO13 IPO8 IQGAP2 IQSEC2 IRAK1BP1 IRAK3 IRF1 IRF2 IRF2BP1 IRF2BP2 IRF2BPL IRGQ IRX5 ISCA1 IST1 ISY1 ITGAV ITGB1 ITIH1 ITPKC ITPR1 ITPRID2 ITSN2 IVD IWS1 JADE2 JARID2 JAZF1 JMY JUN JUNB JUND KANSL1 KANSL1L KANSL2 KAT5 KAT6A KAT7 KAZALD1 KBTBD2 KCMF1 KCNB1 KCNC3 KCND1 KCNN2 KCTD12 KCTD15 KCTD6 KDELR2 KDM2A KDM2B KDM7A KDR KEL KIDINS220 KIF11 KIF13A KIF16B KIF2A KLF10 KLF13 KLF15 KLF3 KLF6 KLF7 KLF9 KLHDC7B KLHL29 KLHL33 KMT2B KMT2C KMT2E KMT5A KNL1 KPNA1 KRABD3 KRAS KRT10 KRT8 KRT80 KYAT3 LAG3 LAMTOR3 LANCL2 LANCL3 LARGE1 LARP1B LASP1 LATS1 LDHA LEMD3 LENEP LENG8 LEPROTL1 LGALS1 LHX1 LIG3 LIMA1 LIN7C LIN9 LINGO4 LMBR1 LMNA LOXL2 LPGAT1 LPIN1 LPL LRBA LRFN3 LRP1 LRP10 LRPPRC LRRC3 LRRC39 LRRC47 LRRC59 LRRC8A LRRC9 LRRFIP2 LRSAM1 LSM14A LSM4 LTBR LTC4S LTN1 LY96 LYSMD3 LYSMD4 MAF MAGEE1 MAGEH1 MAGI2 MAGI3 MAN1A2 MAN1B1 MAN1C1 MAN2A1 MANBA MANF MAP1LC3A MAP2K2 MAP2K5 MAP2K7 MAP3K4 MAP3K5 MAP3K7 MAP3K8 MAP4 MAP4K3 MAP7D1 MAPK14 MAPK6 MAPK9 MAPKAPK5 MARCKS MARK3 MARK4 MASP1 MAST3 MB21D2 MBD3 MBTPS2 MCL1 MDK MED13 MED14 MED17 MED9 MEIS2 MEMO1 METAP1 METRNL METTL21A METTL3 METTL5 MEX3A MEX3C MFF MFSD2A MGME1 MGMT MICU2 MICU3 MID1IP1 MIDN MIF MINDY2 MINPP1 MIOS MKI67 MKLN1 MKNK2 MKX MLLT6 MMAA MMD MMP15 MMS22L MN1 MND1 MOB1A MOB1B MOB4 MOCOS MOCS1 MOK MORN4 MOSPD3 MPDU1 MPG MPHOSPH8 MPZL2 MRAP2 MRAS MRE11 MROH6 MRPL15 MRPL39 MRPL52 MRPS28 MRPS31 MRPS5 MRTFA MSANTD2 MSC MSH6 MSI2 MSL1 MSMB MSR1 MSRB1 MSRB2 MTA3 MTCL2 MTHFD1 MTHFD1L MTMR10 MTMR2 MTMR9 MTNR1A MTX2 MUL1 MUSTN1 MVD MX2 MXD4 MXI1 MYCBP MYCBP2 MYH9 N4BP2L2 NAA15 NAA20 NAA35 NAA60 NAB1 NAB2 NABP1 NACA NADK NADK2 NANP NAXD NCAPG NCBP2 NCK1 NCKAP5L NCOA1 NCOA2 NCOA3 NDUFA6 NDUFS6 NDUFV2 NECAP1 NECTIN2 NEDD9 NEK4 NEMP1 NEO1 NF1 NFAM1 NFAT5 NFE2 NFE2L2 NFIB NFIC NFIL3 NFKB1 NFX1 NHP2 NINJ1 NIPA1 NLGN2 NNMT NOC3L NOL10 NOP56 NOSTRIN NOTCH1 NPC2 NPR1 NPRL3 NQO1 NR0B2 NR1D1 NR1H4 NR2C2 NR3C1 NR3C2 NRBP2 NREP NRF1 NRM NT5DC3 NT5M NTN3 NUAK1 NUCLEOLIN NUDT3 NUDT4 NUDT7 NUDT9 NUMB NUP133 NUP210 NUP58 NVL OAF OCLN OGA OGFR ONECUT1 ONECUT2 OPN4 OSBP OSER1 OSMR OTUD4 OTUD5 P2RY1 P4HB PA2G4 PADI3 PAIP1 PAK1IP1 PAN2 PAN3 PAQR8 PARK7 PARP12 PARP2 PATL1 PAWR PAXBP1 PAXIP1 PBDC1 PCBP1 PCDH7 PCGF1 PCGF2 PCMTD1 PCNA PCNP PCNT PCSK9 PCYT1A PDCD2 PDCD6IP PDCL3 PDE3A PDE3B PDE4A PDE7A PDE8A PDGFB PDIK1L PDK4 PDP1 PDSS1 PDSS2 PET117 PEX12 PEX19 PEX2 PEX5 PFKFB2 PFN2 PGAM5 PGAP1 PGRMC2 PHF12 PHF21A PHIP PHLDA1 PHLPP1 PHLPP2 PI4K2A PID1 PIF1 PIGG PIGM PIGT PIGV PIK3C2A PIK3R1 PIK3R2 PIM1 PINX1 PIP4K2A PIP5K1B PITPNA PITPNB PKDCC PKN2 PKNOX1 PKP2 PLA1A PLAA PLAC8 PLCL2 PLCXD2 PLD1 PLEK2 PLEKHA1 PLEKHA2 PLEKHA4 PLEKHA5 PLEKHD1 PLEKHG2 PLEKHO1 PLK1 PLK3 PLPP3 PLPPR1 PLRG1 PLSCR2 PLXNA2 PLXNC1 PMCH PNPLA8 PNPT1 POFUT2 POGLUT3 POLG POLI POLN POLR1B POLR2D POP4 POU3F3 POU6F1 PPA1 PPARA PPM1A PPM1K PPM1L PPP1R12A PPP1R15B PPP1R18 PPP1R1A PPP1R27 PPP2CA PPP2R1A PPP2R5E PPP3CA PPP4R1 PPP6R2 PPP6R3 PRDM11 PRDM16 PRDM2 PRDX2 PREP PRICKLE3 PRIM2 PRKAA2 PRKAG2 PRKAR2B PRKCE PRKCZ PRKG1 PRKRIP1 PROM1 PRP4K PRPF38B PRR16 PRRC2A PSEN2 PSMA1 PSMA6 PSMC3 PSMC4 PSME4 PSRC1 PSTPIP2 PTBP1 PTBP2 PTEN PTGER2 PTGES PTGES2 PTGES3 PTGR2 PTK2 PTMA PTMS PTP4A1 PTPN12 PTPN13 PTPN23 PTPN3 PTPRJ PTPRK PUF60 PUM2 PURA PVR PWP2 PWWP2A PXDC1 PYCARD PYGL PZP QKI QSER1 QSOX1 QTRT1 RAB10 RAB13 RAB30 RAB35 RAB5A RAB8A RABEP1 RABGAP1L RABGEF1 RACK1 RAD18 RAD21 RAD23B RAD51 RAD9A RAI14 RALGPS2 RAMP2 RAN RANBP2 RANGAP1 RAP1GDS1 RAP2A RAP2B RAPGEF6 RASSF6 RBBP5 RBFOX2 RBL1 RBM22 RBM26 RBM27 RBM39 RBP4 RBPMS RCC2 RCE1 RCN1 RCOR1 REEP3 REL RELN REPS2 REV3L REXO1 RFC4 RFX3 RFX5 RFX7 RGL3 RGN RGS16 RHBDL1 RHOBTB3 RHOU RILPL1 RIMS2 RIOK2 RIPK2 RIPK3 RMDN1 RNASEH2B RNASEL RNF11 RNF125 RNF130 RNF145 RNF146 RNF152 RNF169 RNF19B RNF6 RNH1 RNPEPL1 RNPS1 RPL13A RPL18A RPL21 RPL22 RPL22L1 RPL23 RPL27A RPL28 RPL35 RPL37 RPL7L1 RPS16 RPS2 RPS4X RPS5 RRAGC RRAS RRM2 RRP1 RRP15 RRS1 RSL1D1 RSPH14 RSU1 RTF2 RUSC2 RWDD1 RXRA S1PR1 SACM1L SAMD4A SAMD4B SAMM50 SAP30 SAP30L SATB1 SATB2 SBF1 SBF2 SBNO1 SC5D SCAF11 SCAPER SCARB1 SCARB2 SCLY SCYL2 SDC1 SDE2 SDHAF1 SDHB SEC23B SEC24A SEC24C SEC31A SEC61A1 SEC61A2 SEL1L3 SELENOK SELENOP SELENOT SEMA4C SEMA4G SEMA5A SENP3 SENP7 SEPHS1 SERTAD1 SERTAD2 SETD2 SETD5 SF1 SF3B2 SF3B4 SFMBT1 SGK3 SGPP2 SH2B1 SH2B2 SH3BP1 SHB SHROOM2 SHROOM3 SIAH2 SIGMAR1 SIKE1 SIX5 SKAP2 SLC13A5 SLC16A1 SLC16A13 SLC16A2 SLC16A4 SLC16A8 SLC17A2 SLC17A9 SLC19A2 SLC20A1 SLC22A15 SLC22A23 SLC22A4 SLC25A15 SLC25A22 SLC25A24 SLC25A26 SLC25A28 SLC25A33 SLC25A37 SLC25A39 SLC25A46 SLC25A51 SLC27A5 SLC29A2 SLC2A1 SLC2A4 SLC2A5 SLC34A2 SLC35A1 SLC35A3 SLC35B3 SLC35D1 SLC35D2 SLC35D3 SLC38A9 SLC39A13 SLC43A1 SLC44A1 SLC45A3 SLC46A1 SLC4A1 SLC4A4 SLC50A1 SLC61A1 SLC6A8 SLCO4C1 SLK SLX9 SMAD2 SMAD4 SMAD5 SMAD7 SMARCA2 SMARCA5 SMARCD1 SMARCD2 SMC2 SMC3 SMCHD1 SMCO2 SMG1 SMG7 SMG9 SMIM14 SMIM15 SMIM20 SMIM24 SMLR1 SMNDC1 SMOX SMURF1 SNAPC3 SNF8 SNN SNTB1 SNX24 SNX32 SNX7 SOAT1 SOBP SOCS2 SOCS3 SOCS5 SOWAHB SOX10 SOX17 SOX30 SOX8 SP1 SP2 SP4 SPAG9 SPAM1 SPAST SPATA3 SPATC1L SPCS3 SPEG SPHK1 SPIN1 SPINT1 SPINT2 SPRY4 SPTA1 SPTBN2 SPTY2D1 SRSF1 SRSF10 SRSF3 SRSF4 SRSF5 SSBP4 SSH2 SSRP1 SSTR4 SSU72 SSX2IP ST3GAL1 ST6GAL1 ST8SIA4 STAM STAP2 STAR STARD10 STARD3NL STARD5 STAT3 STAT6 STEAP4 STK11 STT3A STT3B STUB1 STX16 STXBP5 STXBP6 SUCLG2 SUDS3 SUGT1 SUMO2 SUN2 SURF6 SUV39H2 SYF2 SYN3 SYNE2 SYPL1 TAB1 TAB2 TACO1 TADA1 TAF12 TAF15 TAF3 TAF4 TAGAP TAPT1 TARBP2 TASP1 TBC1D5 TBCC TBL1XR1 TBPL1 TBX2 TCF3 TCF7L2 TCN1 TENT5C TET3 TFB1M TGFBR2 THOC7 THRB THTPA TIMMDC1 TIRAP TLE1 TLE3 TLK1 TLR3 TM9SF2 TM9SF3 TMEM106C TMEM107 TMEM126B TMEM141 TMEM144 TMEM161B TMEM165 TMEM170B TMEM185B TMEM214 TMEM259 TMEM278 TMEM41B TMEM42 TMEM87B TMEM9 TMPRSS11F TMTC2 TMX1 TNFRSF1A TNKS2 TNRC18 TOB2 TOMM40L TOP2B TOPBP1 TPD52L2 TPM1 TPM4 TPP2 TPPP TPRA1 TPRG1L TPSAB1 TRA2B TRABD TRAM1 TRAPPC10 TRAPPC8 TRHDE TRIB1 TRIM13 TRIM14 TRIM33 TRIM41 TRIM47 TRIM59 TRIM8 TRIO TRIP11 TRPM7 TSC22D2 TSG101 TSGA10 TSHZ2 TSPOAP1 TTBK2 TTC17 TTC39A TTC7A TTC9B TTI2 TTPA TUBA1C TUBA4A TUFM TUFT1 TULP4 TUSC1 TXLNA TXN TXNDC5 U2AF2 U2SURP UBALD1 UBC UBE2A UBE2C UBE2D3 UBE2J1 UBE2J2 UBE2L6 UBE2O UBE2Q1 UBE2R2 UBE2V1 UBE3C UBE4A UBE4B UBL7 UBN2 UBR1 UBR4 UBTF UBXN1 UCP2 UHRF2 UPF2 UQCRQ USP18 USP27X USP32 USP38 USP4 USP47 USP53 USPL1 UTP3 VAMP3 VAV1 VAV2 VEGFA VEZF1 VPS28 VPS53 VSIG10 VTA1 WASHC1 WASL WBP2 WBP4 WDFY2 WDFY3 WDR20 WDR26 WDR45B WDR59 WDR72 WDR82 WDR89 WFIKKN1 WIPF2 WIPI1 WIZ WNK1 WT1 WTAP XKR5 XKR6 XPA XPO7 XRN1 XRN2 YAP1 YES1 YPEL3 YPEL4 YTHDC1 YWHAQ ZBTB14 ZBTB21 ZBTB44 ZBTB45 ZBTB48 ZBTB5 ZBTB7A ZBTB7C ZC3H12C ZC3H13 ZC3H18 ZC3H4 ZC3HAV1 ZC3HC1 ZCCHC14 ZCCHC7 ZDHHC14 ZDHHC17 ZDHHC4 ZDHHC8 ZFAND5 ZFAT ZFP3 ZFP36 ZFP36L1 ZFP62 ZFP69 ZFYVE16 ZHX1 ZHX3 ZMIZ1 ZMIZ2 ZMYM2 ZMYM5 ZMYND11 ZMYND8 ZNF148 ZNF18 ZNF219 ZNF292 ZNF483 ZNF512B ZNF568 ZNRF2 ZPR1 ZRANB2 ZSWIM6 ZYG11A ZYX

Column: 12864_2021_7478_MOESM4_ESM.xlsx-S4A_Integrated_Sex-Bias_LncRNAs-Unnamed_36
Caption: identify lncRNAs that are strong candidates for regulatory roles in the liver. We designated **4**  Additional file 4. Table S4
Genes (1439): A1CF ABCA3 ABCA6 ABCA9 ABCC9 ABHD11 ABHD12B ABHD2 ABI1 ABI2 ABRA ABRAXAS1 ACAD10 ACIN1 ACKR2 ACMSD ACOX3 ACP6 ACRBP ACSM1 ACSS1 ACSS2 ACVR2B ACY1 ACYP2 ADAP2 ADCK1 ADCY1 ADCY10 ADGRA2 ADGRF3 ADH7 ADIPOR1 ADTRP AFDN AFM AFP AGBL5 AGPAT1 AGPAT5 AGRP AHSG AK3 AKAP10 ALAS2 ALDH1A3 ALDH2 ALDH3B2 ALG10B ALKBH3 ALOX12 AMZ2 ANAPC16 ANGEL2 ANGPT4 ANKRD11 ANKRD16 ANKRD23 ANKRD24 ANKRD26 ANKRD28 ANKRD53 ANKRD6 ANKS3 ANP32A ANP32B ANTXR1 AP1AR AP3B1 APBA2 APBB1IP APOA5 APOBEC2 APOC1 APOH APOM APP APPL2 AQP9 AR ARAP1 ARG1 ARHGAP10 ARHGAP15 ARHGAP26 ARHGAP27 ARHGAP42 ARHGDIB ARHGEF16 ARHGEF40 ARID5B ARL1 ARL13A ARL15 ARL2 ARPP21 ARSA ARV1 ASB14 ASB2 ASIC1 ASPH ASPHD1 ATAT1 ATOH8 ATOSA ATP11A ATP6V1G1 ATP8B1 ATP8B4 ATR AVIL AVPR1A B3GAT3 B3GNT2 B4GALNT1 B4GALNT2 BAAT BACH2 BAIAP2L1 BAX BBC3 BCAM BCAR3 BCAS1 BCAS3 BCLAF1 BEND7 BEST1 BFSP2 BHLHE40 BIN1 BIN2 BIRC5 BLM BMP4 BMP5 BMPER BORCS5 BPGM BRCA2 BRI3 BRPF3 BRSK2 BTBD9 C1GALT1 C1QTNF12 C1QTNF3 C1RL C2CD4D C7 C8B C9 CABIN1 CABLES1 CABP4 CACFD1 CACNB4 CADM1 CADM3 CALCR CALML4 CALR3 CAMK2D CAMTA1 CAPN3 CAPN5 CASQ1 CASZ1 CAT CATSPERZ CBL CBLC CBR4 CBX1 CC2D2A CCDC106 CCDC138 CCDC146 CCDC152 CCDC186 CCDC25 CCDC54 CCDC74A CCDC88A CCDC88C CCDC90B CCN1 CCND2 CCNF CCNT1 CCR6 CCR9 CCS CCSER1 CCT6B CD163 CD2AP CD34 CD46 CD55 CD82 CDC14B CDC42BPA CDC50B CDC73 CDH15 CDH23 CDH24 CDK13 CDK15 CDK6 CDKL2 CDKL5 CDKN1B CDKN1C CDKN2C CEBPA CELA1 CELF3 CENPA CEP104 CEP120 CEP350 CEP68 CERCAM CES4A CETN3 CFAP126 CFAP43 CFAP46 CFD CFH CFHR2 CHCHD1 CHCHD2 CHCHD7 CHIC2 CHRM1 CHRNA4 CHST15 CHUK CHURC1 CIAO2B CIITA CILP CINP CIRBP CKAP5 CLASP1 CLDN14 CLDN3 CLK2 CLTA CLYBL CMTM8 CNDP1 CNOT1 CNOT2 CNP CNPY3 COCH COL17A1 COL1A1 COL4A3 COL4A6 COL5A1 COPS3 COPZ1 COQ7 CORO2A COX14 COX19 COX6B2 COX6C CPB2 CPN1 CPNE2 CPNE5 CPPED1 CPQ CRADD CREB3L2 CREBL2 CREM CRIP3 CRPPA CRTAP CRTC3 CRYBA1 CRYGN CRYL1 CSF2RA CSMD2 CSNK1A1 CSNK2A2 CSRP3 CST7 CTCF CTCFL CTDSPL2 CTRL CTSC CTSL CUBN CUL5 CUTC CUX1 CWF19L1 CXXC5 CYB5D1 CYP17A1 CYP20A1 CYP2U1 CYP46A1 DAP DAPK1 DAPK2 DAZAP1 DBNDD1 DCHS1 DCP1B DCSTAMP DCTN4 DDR2 DDX59 DDX6 DENND2D DENND6B DEPTOR DES DEXI DGAT1 DGAT2 DGKH DGKZ DGUOK DHTKD1 DHX30 DIABLO DIPK1B DIS3L DISC1 DLEC1 DLGAP1 DLGAP4 DLL4 DLX4 DMAC1 DNA2 DNAH6 DNAH8 DNAH9 DNAI3 DNAJA1 DNAJB12 DNAJB6 DNAJC22 DNAJC25 DNAJC7 DNASE2B DNM2 DNM3 DNMT3A DNTTIP1 DOC2B DOCK10 DOCK3 DOP1B DPH5 DPP7 DPP8 DPT DPY19L4 DPY30 DPYS DRAP1 DTWD2 DUSP28 DUSP5 DVL3 DYNC1LI1 DYNLT2B ECD ECT2L EEF1AKMT1 EFCC1 EFNA1 EHBP1 EIF1B EIF2AK4 EIF2D EIF3K EIF3M EIF4E EIF4EBP2 ELF5 ELL3 EMC2 EMILIN2 EML6 ENO2 ENPP1 ENTPD1 ENTPD4 EPC1 EPHA1 EPHA2 EPM2A EPO ERBB3 ERMP1 ERN1 ESR1 ESRP2 ESYT3 ETAA1 ETFBKMT ETV6 EXOSC4 EXT2 EXTL1 F3 FAABTP FABP1 FABP12 FABP5 FADD FADS6 FAM110C FAM120B FAM161B FAM184B FAM219A FAM25C FAN1 FASTKD4 FBXL13 FBXL17 FBXL18 FBXL8 FBXO16 FBXO41 FBXO9 FBXW2 FBXW7 FCAMR FCHO2 FECH FEM1C FERMT1 FERMT3 FETUB FFAR4 FGA FGD4 FGL1 FHAD1 FHL2 FITM2 FKBP1B FKTN FLAD1 FMN1 FMO1 FMO2 FMO3 FMO5 FNBP1 FNDC3B FNTB FOLR2 FOXD4 FOXN3 FRMD8 FRMPD1 FSTL1 FUOM FURIN FUS FXR2 FXYD1 FYN G6PC1 G6PC2 GABARAPL1 GABBR2 GABPB1 GALNT7 GAPDHS GATA1 GATA6 GBE1 GBF1 GBX2 GCGR GCH1 GCLM GDF15 GDPD3 GEMIN8 GFPT2 GFRA1 GFUS GGN GHR GID8 GIMAP1 GINM1 GINS1 GIT2 GJB2 GJE1 GLG1 GLRX5 GLS GLT1D1 GNA12 GNAS GNAT3 GNB4 GNS GOLGA3 GOLGA4 GOLGA7B GPD2 GPHN GPR173 GPR176 GPR68 GPR84 GPX7 GRAMD1A GRAMD1B GRIN3A GSDME GSK3A GSK3B GSPT1 GSS GSTA3 GSTT1 GSTT2 GSTZ1 GTF2A2 GTF2IRD2 GTF3C2 H1-2 H1-3 H2AC20 H2AC25 H4C14 HABP2 HAS2 HDAC4 HDC HDDC3 HDHD2 HEATR9 HECTD2 HEMK2 HERC3 HERC4 HERPUD1 HEXIM1 HEXIM2 HHIPL1 HIGD1A HINT1 HK1 HMBOX1 HMGA2 HMGN3 HNF1B HNRNPA0 HNRNPC HNRNPL HNRNPUL1 HOOK1 HOOK2 HOPX HOXA11 HPX HRG HS3ST3B1 HSCB HSD11B1 HSD17B2 HSPB8 HYAL3 HYAL4 IARS2 ICA1L ICAM1 IDI2 IDO2 IFI30 IFITM2 IFNAR2 IFT56 IFT57 IGF1 IGF2 IGF2R IGFBP1 IGIP IKBKE IL12RB2 IL17D IL17RD IL17RE IL1A IL1B IL1R1 IL1R2 IL2RA IL6ST ILF3 IMP3 INF2 ING2 INHBA INHBC INIP INO80 INPP5B INSIG2 INTS4 INTS6 IQCK IRAG1 IRAG2 IRAK2 IRF2BP1 IRF2BPL IRGM IRS2 ISM2 ITGA2 ITGA2B ITGA8 ITGB4 ITGB7 ITIH1 ITPK1 ITPKB JADE3 JAKMIP3 JAM3 JCHAIN JKAMP JRK KANK4 KCMF1 KCNAB1 KCNB2 KCND1 KCNG2 KCNK3 KCNK7 KCNN1 KCNN2 KCTD1 KCTD17 KDM7A KDM8 KIF13B KIF15 KIF9 KIFC3 KIRREL3 KLC4 KLF15 KLF17 KLF3 KLHDC8B KLHDC9 KLHL32 KLHL35 KLKB1 KNG1 KNL1 KNSTRN KPNB1 KYAT1 KYAT3 LACTB2 LARP4 LARP4B LASP1 LBHD1 LCN2 LETMD1 LGALS9 LILRB4 LIN7A LIPC LMLN LPP LRATD2 LRRC20 LRRC75A LRRC8E LRRFIP2 LSM1 LSM14A LSS LTBP2 LURAP1 LY96 LYRM2 LYRM4 LZTS2 M1AP MACROH2A1 MACROH2A2 MAD2L2 MAFG MAMDC2 MAN2A1 MAN2C1 MAP1LC3A MAP2K1 MAP2K3 MAP3K5 MAP4K5 MAP7 MAPK12 MAPK14 MARK4 MAT2A MATN2 MBD3 MBOAT1 MCC MCCC1 MCM8 MCRS1 MCTS1 MDM4 MED14 MED23 MED29 MEF2D MEGF11 MERTK MESD METAP1D METTL1 METTL21A METTL22 MFSD8 MIA2 MIB1 MID1 MIIP MIS18BP1 MIX23 MKRN2OS MLH1 MLYCD MMADHC MMD MMRN2 MOK MORN4 MOSMO MPST MRE11 MRGBP MRM1 MROH9 MRPL32 MRPL58 MRPS27 MSMB MSR1 MSRB3 MTA3 MTBP MTHFD1 MTMR11 MTMR14 MTMR9 MUC5B MUC6 MUL1 MXD4 MYBPHL MYCBP MYLK MYO5B MYO7A MYOM3 N4BP2 N4BP3 NAA20 NANS NAPRT NASP NAT9 NAXE NBN NDE1 NDFIP1 NDST3 NDUFA1 NDUFA12 NDUFAF6 NDUFS3 NDUFV3 NEB NEBL NECTIN1 NEDD4L NEK1 NEURL1B NF1 NFASC NFE2L3 NFKBIZ NGF NHLRC2 NKTR NKX2-6 NLRC3 NMRAL1 NNMT NOB1 NODAL NOL8 NOSTRIN NOXA1 NPAS1 NPB NPFF NPM3 NR0B2 NR1D2 NR1H4 NR2C1 NR2F2 NR5A2 NR6A1 NRM NRP2 NSUN3 NSUN4 NT5M NTNG2 NUDT2 NUP210L NUP43 NUP50 OAF OAZ3 OCIAD1 OCIAD2 OCSTAMP ODAD1 ODAD3 ODF2 OIP5 ONECUT1 ORC1 ORC3 ORM1 ORM2 OSBPL1A OSBPL6 OSTF1 OTUD1 OVOL1 OXCT1 P2RX4 P2RY4 PADI1 PADI2 PALMD PAM16 PAN3 PANK1 PARD3B PARP16 PARP6 PARP9 PAX5 PAX9 PCBP4 PCF11 PCMT1 PCNX2 PCOLCE PCOLCE2 PCSK5 PCSK6 PDCD4 PDCD6IP PDE5A PDE6B PDE6C PDE7A PDGFA PDGFC PDGFD PDP2 PDZD2 PDZK1 PECR PEG3 PEMT PEPD PEX12 PEX7 PFDN1 PFDN4 PHC2 PHF19 PICALM PIDD1 PIF1 PIGZ PIK3AP1 PIK3CB PITPNC1 PITPNM2 PIWIL2 PKDREJ PKHD1 PKNOX2 PLA2G7 PLCB1 PLEKHA1 PLEKHG3 PLEKHG6 PLET1 PLK4 PLK5 PLOD2 PLPP3 PLPPR1 PLSCR1 PLSCR5 PLXNA4 PNISR PNOC PNPLA5 PNPLA6 PNPLA8 POC1A POGLUT1 POLA1 POLA2 POLE4 POLR2A POLR3B POLR3GL POMGNT2 PON3 POP7 POR PPA1 PPIA PPIG PPM1A PPM1B PPP1R12A PPP1R3B PPP2CB PPP2R5C PPP3CA PPP3CB PPP4R3A PPP4R4 PRAM1 PRC1 PRDM11 PRDX1 PRELID3A PRF1 PRIM1 PRKAG2 PRKAG3 PRKCE PRKN PRMT6 PROX1 PRRG4 PRSS12 PRXL2C PSMA3 PSMA6 PSMB3 PSMD3 PSMD6 PSMG2 PSMG3 PTBP1 PTDSS1 PTMS PTPMT1 PTPN18 PTPN2 PTS PURB PXDC1 PXMP2 PXMP4 PYGL PZP QDPR QKI QPRT R3HDML RAB10 RAB11B RAB11FIP1 RAB11FIP3 RAB11FIP4 RAB12 RAB17 RAB19 RAB20 RAB22A RAB36 RAB3B RAB3GAP2 RAB3IP RAB40C RABL6 RAD51B RAI14 RALBP1 RALGAPA2 RANBP3L RAP1GAP RAPGEF4 RAPSN RARRES1 RASAL3 RASGRF1 RASSF3 RB1CC1 RBBP6 RBFOX2 RBKS RBM20 RBM25 RBM28 RBM3 RBM39 RBM47 RBM5 RBM6 RBM7 RBMS1 RBP4 RBPMS RBPMS2 RBX1 RCL1 RCN1 RCOR1 RCOR3 REEP3 RER1 REST RGS20 RGS5 RHD RHOT1 RIBC1 RIC1 RIMS4 RIPOR2 RNF114 RNF144B RNF217 RNF32 RNLS RNPC3 ROGDI ROR1 RPAP2 RPL22 RPL3L RPP14 RPRD1B RPS4X RPSA RPTOR RRAGD RSBN1L RSPH1 RSRP1 RTBDN RTP3 RWDD2B RYR3 S100PBP SALL1 SALL4 SAMD10 SAMD14 SAMM50 SAP130 SART1 SAV1 SBNO2 SCAF8 SCLT1 SCN3A SCP2 SCYL3 SDCCAG8 SDHB SDR42E1 SEH1L SELE SELENOP SEMA3B SEMA6D SENP7 SEPSECS SERINC3 SERINC5 SERPINF2 SERTAD3 SESN2 SETD4 SETD7 SETMAR SFI1 SFTPD SGMS1 SH2B2 SH3GLB2 SH3RF1 SH3TC1 SHH SHISA8 SHROOM1 SIAH1 SIAH2 SINHCAF SIPA1L1 SIRT2 SIRT3 SLAMF6 SLC13A1 SLC16A12 SLC16A6 SLC17A2 SLC17A3 SLC18A2 SLC1A1 SLC22A1 SLC22A3 SLC24A3 SLC25A18 SLC25A20 SLC25A30 SLC25A51 SLC28A2 SLC2A6 SLC2A8 SLC2A9 SLC30A9 SLC35G2 SLC37A2 SLC38A4 SLC39A4 SLC39A8 SLC3A2 SLC44A1 SLC44A3 SLC4A5 SLC50A1 SLC51A SLC6A6 SLC9B1 SLCO2A1 SLF2 SMARCA2 SMC5 SMCO4 SMDT1 SMG9 SMIM11 SMIM20 SMYD5 SNAPC4 SND1 SNRNP70 SNRPC SNTB1 SNX13 SNX2 SNX24 SNX29 SNX7 SNX9 SOCS2 SOD2 SP110 SPACA6 SPAG1 SPAG9 SPAM1 SPATA17 SPATA21 SPATA3 SPATA45 SPATA9 SPATC1 SPATS1 SPATS2 SPC25 SPP2 SPRED2 SPTBN2 SPTLC2 SQOR SRCIN1 SREK1 SRP19 SRPK1 SRSF12 SSBP3 ST3GAL5 ST6GAL1 ST6GALNAC2 ST7 STAC3 STAMBP STAT4 STK35 STN1 STON2 STX8 SULT2B1 SULT6B1 SUPV3L1 SUSD1 SUSD4 SVOPL SYBU SYCE2 SYN3 SYNGAP1 SYNGR1 SYP SYS1 TAF9B TAFA1 TAMALIN TAP2 TAPBPL TAS1R1 TBC1D1 TBC1D22A TBC1D9B TBL1X TBXAS1 TCF20 TCF7 TDO2 TDRD3 TEFM TEP1 TEX2 TGFBR3L TGIF1 THOP1 THRSP THUMPD3 TIAM2 TIFA TIPARP TLCD3A TLCD5 TLE5 TLK2 TM2D3 TM4SF20 TMC2 TMC3 TMCO1 TMED10 TMED8 TMEM125 TMEM14A TMEM14C TMEM170A TMEM237 TMEM39A TMEM51 TMEM63B TMEM82 TMEM91 TMEM9B TMIGD3 TMPRSS11F TMPRSS4 TMTC2 TMTC4 TNFRSF18 TNFSF9 TNK2 TNS4 TONSL TOPBP1 TOR3A TOX TPD52L2 TPK1 TPM4 TPST1 TRA2A TRAF3IP2 TRAM1 TREML4 TRHDE TRIM17 TRIM2 TRIM35 TRIM39 TRIM43 TRIM43B TRIM47 TRIM56 TRIM65 TRIM7 TRMT10B TRO TSKS TSKU TSNAXIP1 TSPAN32 TTBK1 TTL TTLL11 TTLL12 TTLL6 TTLL8 TTR TTYH1 TUBB6 TULP2 TUT7 UBA7 UBAC2 UBAP2L UBE2G1 UBE2I UBE2M UBE2Q2 UBE3A UBLCP1 UBR1 UEVLD UGGT2 UGT2A3 URAD USP15 USP18 USP24 USP48 USP50 UXT VAMP2 VAMP5 VAMP8 VAT1L VAV2 VCPIP1 VDR VEGFB VEGFC VPREB3 VPS13B VPS13C VPS26C VPS45 VWA1 VWCE WAC WAPL WARS2 WDFY2 WDR33 WDR45B WDR73 WEE1 WFIKKN1 WNK3 WNT2B WNT5B XIAP XIRP1 XRN1 YEATS4 YTHDC1 ZAP70 ZBTB11 ZBTB20 ZBTB32 ZBTB37 ZBTB45 ZBTB48 ZBTB7B ZBTB7C ZC3H12B ZC3H12C ZC3H6 ZCCHC10 ZCCHC2 ZCCHC4 ZCCHC9 ZDHHC7 ZEB1 ZFHX2 ZFHX4 ZFP1 ZFP2 ZFP37 ZFP69 ZFP82 ZGLP1 ZMAT3 ZMYM1 ZNF112 ZNF431 ZNF496 ZNRF2 ZPBP ZSCAN21 ZSCAN25 ZWINT
